Paper: PMC6782027
Source: Rummagene, which extracts columns of genes from supplementary tables. Genes are given as human symbols even where the study used another organism, and not in the table's order.

Column: cia-14-1719.nxml--Gene
Caption: PPP2R5D genes were identified as significantly differentially methylated genes in the group of LVDD-PEF (**Table 5**)  Details Of Differentially Methylated Regions Between Two GroupsHIST1H2BKSQLEHAUS8RPUSD1SERPINA1C3orf14H2AFJGPRC5CSLC18A2CRACR2AALDH4A1CDH1RPP38TMEM5SNRPESLC4A3DLX6DDNACTG2NXNRAPGEF5IFI6RGS10SCD5PPP2R5D
Genes (25): DDN ALDH4A1 SERPINA1 SCD5 RPUSD1 SLC18A2 IFI6 RXYLT1 CEP15 SNRPE RAPGEF5 ACTG2 DLX6 HAUS8 RGS10 H2AJ H2BC12 GPRC5C SLC4A3 PPP2R5D CRACR2A NXN CDH1 RPP38 SQLE
